Paper: PMC11116727
Gene lists read by software from the paper's tables and supplementary files (Rummagene). Names were converted to human gene symbols, whatever the organism studied; row order is not kept.

Column: Table1.xlsx-Sheet1-Unnamed_19
Genes (32): ABCB1, ABCG2, ADORA1, AKR1B1, BCL2L1, CA1, CA7, CES1, CHRNA7, EED, EGFR, ENGASE, ESR1, FUCA1, GCGR, GRM3, HSD11B1, HSD11B2, HSP90AA1, IDO1, IL2, JAK1, MAOB, ODC1, PDE5A, PRKCD, PTPN1, SELP, STAT3, TNF, TRPV1, VEGFA

Column: Table1.xlsx-Sheet1-Unnamed_20
Genes (42): ABCB1, ACE, ACHE, ADORA1, AKR1B1, ALDH2, BCL2L1, CA1, CA12, CA7, CDC25B, CES1, CTSK, ESR1, ESR2, F2, FAAH, FBP1, FDFT1, FGF1, GRM2, HSD11B1, HSD17B2, HSP90AA1, HSP90AB1, HTR2B, IL2, IMPDH1, JAK2, KDR, MAPKAPK2, NEU3, NR1H3, PDE5A, PPARG, PRKCA, PTPN6, RPS6KA3, SOAT1, STAT3, TDP1, TRPV1

Column: Table1.xlsx-Sheet1-Unnamed_21
Genes (42): ABCG2, ACLY, ACP1, ADORA2A, AKR1B1, AKT1, BRAF, CA12, CA2, CA7, CA9, CES2, CNR1, CYP19A1, DRD1, ESR1, ESR2, F2, FGF2, GLI1, GRM8, HIF1A, HSD11B1, HSD11B2, HTR1A, HTR3A, IL2, LRRK2, MAPKAPK5, MCL1, NEU2, NPC1L1, NQO2, PDE4D, PRKCQ, PTPN11, RPS6KA3, SELL, SLC13A5, TERT, VDR, VEGFA

Column: Table1.xlsx-Sheet1-Unnamed_22
Genes (44): ACHE, ACLY, ADORA1, ADORA2B, AR, CA12, CA13, CA2, CA4, CA7, CA9, CD22, CDK2, CYP19A1, DPP4, DRD2, ESR2, F3, FAAH, FGF1, FOLH1, GLRA1, GRM6, HPSE, HTR2A, ICAM1, LTA4H, MMP13, MMP3, NEU4, NPC1L1, NQO2, PDE5A, PRKCD, PSEN2, PTGDR2, PTGER2, PTPN1, PTPN11, PTPN6, RORC, SOAT2, STAT3, STK3

Column: Table1.xlsx-Sheet1-Unnamed_23
Genes (48): ABCG2, ACHE, ADORA3, ADRA2A, ADRA2B, AKR1B1, AKT1, ALOX12, CA12, CA13, CA4, CA7, CDK1, CES2, CNR1, CYP19A1, DRD3, EGLN3, ESR2, F2, FABP4, FGF2, GC, GLRA2, GRM1, HSD11B1, HSD17B1, HTR2C, JUN, KMO, MMP9, NMUR2, NOS2, NOX4, ODC1, PTGER2, PTGFR, PTPN1, PTPRC, PYGB, RPS6KA3, SELE, SELP, STK26, TERT, TYR, XDH, YARS1

Column: Table1.xlsx-Sheet1-Unnamed_24
Genes (49): ABCG2, ACE, ADORA1, ADRA2A, AKR1B1, ALOX15, AR, CA1, CA12, CA14, CA2, CA4, CA7, CDC25C, CES1, CNR2, DRD1, ESR1, FABP3, GBA1, GLRA1, GSK3B, HPGDS, HPSE, HSD11B1, HSD11B2, HSD17B1, HSP90AA1, HTR7, IL2, MAOB, MMP1, MMP12, NMUR2, NOX4, NPC1L1, NQO2, PDE4D, PSEN2, PTGFR, PTPN11, REN, SLC1A2, SLC22A12, SLC28A2, SLC6A2, TACR2, TDP1, TYR

Column: Table1.xlsx-Sheet1-Unnamed_25
Genes (47): ABCB1, ABCG2, ACHE, ADORA1, ADRA2A, ADRA2C, AKR1B1, ALOX5, BCL2L1, BDKRB2, CA12, CA2, CA4, CA6, CCNE2, CDC25B, CDK2, CES1, DRD2, EED, ESR1, F2RL3, FDFT1, FOLH1, G6PD, GRM4, HMGCR, HSD11B1, LGALS4, MMP12, MTNR1A, NOX4, NQO2, PLA2G2A, PPARD, PPM1A, PPP2CA, PTAFR, PTGER2, PTPN6, RXRA, SELL, SLC28A2, SLC5A2, SLC6A4, SRC, SRD5A1

Column: Table1.xlsx-Sheet1-Unnamed_26
Genes (46): ABL1, ACHE, ADORA2A, ADRA2A, ADRA2C, AKR1B1, AR, BACE1, CA2, CA4, CA5A, CA9, CASP3, CCNB3, CDK1, CES2, CYP19A1, FFAR1, GPR17, HSD17B2, HTR1B, HTR2A, JAK3, LGALS3, MAOB, MTNR1B, NOX4, NPC1L1, NQO2, PDPK1, PLA2G5, PPARG, PPM1B, PRKCG, PTGFR, PTGS2, PTPA, PTPN1, RBBP4, RORC, SLC22A6, SLC5A2, SOAT1, TACR2, TBXAS1, TDP1

Column: Table1.xlsx-Sheet1-Unnamed_27
Genes (46): ABCG2, ACHE, ADORA3, ADRA2C, AKR1B1, BACE1, BRD4, CA1, CA2, CA7, CDC25A, CDC25C, CHEK1, CPA1, CPB1, CTSL, EGFR, ESR2, FNTA, G6PD, GRIK1, GRM5, HIF1A, HSD17B1, HTR1D, HTR2B, HTR2C, LGALS7, LGALS8, MCL1, MGAM, MMP9, NMUR2, NOX4, NQO2, P2RX3, PPP1CC, PRKCE, PTGS1, PTGS2, PTPN1, RPS6KA3, SLC1A2, SLC6A3, TYMS, VDR

Column: Table1.xlsx-Sheet1-Unnamed_28
Genes (46): ACHE, ADAM17, ADORA1, ADORA3, ADRA2A, ADRA2B, ADRA2C, ADRB1, ALK, ALOX15, ALOX5, CA12, CA2, CA7, CTSB, CYP19A1, CYP2D6, F10, FABP4, GRIK2, GSK3B, HMGCR, HTR2A, LGALS4, MPI, NOX4, NR1H4, PDE10A, PDE5A, PDGFRA, PPARG, PPM1A, PPP2R5A, PRKCH, PTGS2, PYGB, PYGL, RORC, RPS6KA3, SCD, SLC5A1, SOAT2, SRC, TERT, VDR, WEE1

Column: Table1.xlsx-Sheet1-Unnamed_29
Genes (43): ACHE, ADORA3, ADRA2C, AKR1B1, CA12, CA4, CA9, CDC25A, CDK1, CES1, CHEK2, CYP51A1, DRD1, EGFR, ERN1, F2, FABP4, HCAR2, HRAS, HSD17B2, HTR1E, HTR2B, HTR2C, HTR6, LGALS8, MAOA, METAP2, MMP13, MMP7, NMUR2, NQO2, ODC1, OPRM1, PPARA, PRKD1, PTGS1, PTK6, PTPN1, PTPRA, PYGB, PYGM, RPS6KA3, TNF

Column: Table1.xlsx-Sheet1-Unnamed_30
Genes (39): ACHE, ADRA2A, ADRA2B, ADRA2C, ATP1A1, CA4, CBR1, CDK4, CYP19A1, CYP2D6, DPP4, DRD2, ESRRA, FABP3, HSD17B1, HSP90AB1, HTR1B, HTR6, KCNA3, KDR, MAPK1, MGLL, MMP1, MMP8, MMP9, MPI, NAALAD2, NMUR2, NOX4, OPRD1, PDE4B, PPARA, PTGS2, PTPRC, RORC, SLC22A6, SLC28A2, SLC29A1, XDH

Column: Table1.xlsx-Sheet1-Unnamed_31
Genes (42): ADAM10, ADRA2A, ADRA2C, ALDH2, CA2, CA5B, CAPN1, CDC25A, CDC25B, CES2, CHRM1, CHRNA7, CYP17A1, DRD1, DRD3, ESR2, ESRRB, FABP3, FABP5, HSD17B1, HSP90AA1, HSP90B1, HTR2A, HTR6, LTA4H, MMP1, MMP7, NMUR2, NOS2, OPRK1, PDE7A, PTGS2, PTPRS, RAF1, RORC, RPS6KA3, SHBG, SLC29A1, SLC5A2, TACR1, TYMS, XIAP

Column: Table1.xlsx-Sheet1-Unnamed_32
Genes (41): ACHE, ADRA2A, ADRA2B, AGTR1, ALOX5, ALPL, BCHE, BCL2L1, CA12, CA4, CASP3, CD38, CHRM3, CNR1, CYP2D6, DRD2, DRD3, EGFR, F10, FABP5, HSP90AA1, IL2, KIF11, MAOB, MMP2, MTNR1B, NQO2, NR1H4, P2RX3, PDE10A, PLA2G4B, PPARD, PTAFR, PTGES, PTGS2, RPS6KA3, SLC29A1, SLC5A1, SLC6A3, XDH, YARS1

Column: Table1.xlsx-Sheet1-Unnamed_33
Genes (39): ADORA2B, AKR1B1, ALDH2, AR, BCHE, BRAF, CASP7, CBR1, CD38, CDK1, CYP19A1, DLG4, DRD1, EIF2AK3, ERBB2, GRM2, HAO1, HSD11B2, HTR2A, HTR6, IL2, KCNA5, KDR, MET, MMP3, MTNR1A, NOX4, P2RY12, PDE5A, PIK3CA, PLA2G1B, PLA2G4C, PLAA, PPARD, RELA, RPS6KA3, SREBF2, TGFBR1, XDH

Column: Table1.xlsx-Sheet1-Unnamed_34
Genes (37): ABCB1, ADORA1, ADRA1D, AKR1B1, ANPEP, CA2, CD38, CES2, CYP19A1, FGFR1, HAO1, HCAR2, HDAC3, HMGCR, HSP90AA1, HSP90AB1, HSP90B1, HTR1B, HTR2B, KLK1, LAP3, LGALS4, MAPKAPK2, MMP2, MTNR1B, NR1H3, PDE10A, PLA2G1B, PRKCD, PYGL, SRD5A1, TGFBR1, TNF, TYK2, UGT2B7, VEGFA, XDH

Column: Table1.xlsx-Sheet1-Unnamed_35
Genes (38): ADAMTS5, ADRA2A, ADRB2, ALOX5AP, AR, CA3, CA7, CCR4, CHEK2, CTSV, ENPEP, ENPP2, FCER2, FFAR1, FGF1, GCGR, HSP90AA1, HTR1A, HTR2A, KLK2, KMT5A, LGALS3, MME, MPO, NQO2, NR1H2, NR4A1, PIM1, PRKCA, SHBG, SLC5A2, SLC6A2, SQLE, SRD5A2, TNF, UGT2B7, VCP, XDH

Column: Table1.xlsx-Sheet1-Unnamed_36
Genes (36): ADRA2C, ADRB1, AKR1C3, ALOX15, APEX1, AURKA, BCHE, CA4, CA7, CBR1, CD38, CDK6, CTSL, CXCR2, CYP19A1, ECE1, FABP2, FFAR1, FGF2, HSP90AB1, HTR2C, IL2, LGALS8, MAPK8, MPO, MTOR, PDE4B, PFKFB3, PGR, PRKCB, PRKCE, PTPN1, SIGMAR1, SRD5A1, TACR1, TOP2A

Column: Table1.xlsx-Sheet1-Unnamed_37
Genes (35): ACHE, ADORA1, ADRA1A, ADRA2B, ALDH2, CA2, CBR1, CDK2, CHEK1, CHIA, CISD1, CYP17A1, CYP19A1, CYP1B1, ESR1, ESR2, ESRRA, FABP2, FABP5, GABBR1, HDAC6, HPSE, JAK2, KDM2A, MELK, NOX4, ODC1, P2RX7, POLB, PRKCA, PRKCE, PTPN2, SLC6A9, TGFBR1, VCP

Column: Table1.xlsx-Sheet1-Unnamed_38
Genes (34): ABCG2, ACVR1, ADRA1D, BACE1, CA1, CA12, CA4, CDK1, CTSL, CYP1B1, DRD3, EDNRA, ESR2, FABP1, GPBAR1, GRM1, HDAC8, HSD17B2, HTR2C, KCNA3, MAOA, MTNR1A, PHF8, PRKCA, PRKCB, PRKCH, PTPN1, PYGM, RASGRP3, SELP, SOAT1, SYK, TP53, TYR

Column: Table1.xlsx-Sheet1-Unnamed_39
Genes (32): ABCC1, ADORA1, ALOX12, AR, CA12, CDK4, CYP11B1, CYP27B1, CYP2D6, GRIA1, GSK3B, HIF1A, HSD17B3, HTR1B, HTR2B, LPAR3, MAOB, MAPK10, MT-CO2, MTNR1B, NR1H4, PDE1B, PIK3CG, PIM1, PRKCB, PRKCE, PTGS2, PYGL, STAT3, TAS2R31, TNF, TYR

Column: Table1.xlsx-Sheet1-Unnamed_40
Genes (29): ABCB1, ADORA1, ADRA2A, AHR, APP, BACE1, BCL2, BRS3, CA9, CTSK, CYP11B2, CYP19A1, DRD3, GSK3B, GSR, HTR6, IL2, KDM5C, LPAR6, MAOA, MAPK14, MTNR1A, MTNR1B, NR1H4, PDK1, PIM2, RPS6KB1, SLC6A4, SOAT2

Column: Table1.xlsx-Sheet1-Unnamed_41
Genes (31): ABCC1, ADAMTS4, ADORA1, ADORA3, ADRA2C, AURKA, BACE1, CTSS, CYP2D6, DAO, ESRRA, G6PD, GPBAR1, GRM4, GRM5, GSK3A, HTR1B, KDM4C, KIF11, LPAR2, MAPK14, MCL1, MTNR1B, NR3C1, OPRK1, P2RX7, PRKCG, PTGS1, PTPN1, ROCK1, TRPV1

Column: Table1.xlsx-Sheet1-Unnamed_42
Genes (29): AKR1C1, ALK, CA4, CHEK1, CHEK2, CSNK1D, CTSL, CYP24A1, DRD1, DRD3, FLT1, GLRA1, GPBAR1, GRM4, GSK3B, HSP90B1, HTR2C, JAK3, LPAR1, MCL1, MET, MME, PIM3, SERPINA6, SLC5A1, SLC6A2, SLC6A3, SLC6A5, SYK

Column: Table1.xlsx-Sheet1-Unnamed_43
Genes (29): ACHE, ADRA1A, ADRA1D, ALDH2, ALOX12, CNR1, CTSL, CYP1B1, EGLN1, ERAP2, GLRA2, GSK3B, HSD11B1, HTR1B, LGALS9, MDM2, MMP1, NR3C2, NR4A1, PDGFRB, PDK1, PGR, PHLPP1, PIK3CG, PRKCD, RET, ROCK2, TAS2R31, TRPV1

Column: Table1.xlsx-Sheet1-Unnamed_44
Genes (29): ADRA1A, ADRA2A, CA12, CA14, CA7, CCR2, CHEK1, CNR2, DHFR, HDAC4, HSP90AA1, ILK, KCNMA1, LPAR5, MMP12, MMP7, NQO2, PDE4A, PIM2, PPM1B, PPP5C, PRKDC, PTGS1, SCN10A, SLC6A2, SYK, TAAR1, TBXAS1, TSPO

Column: Table1.xlsx-Sheet1-Unnamed_45
Genes (27): ADRA2C, AKR1B10, CA7, CHIA, EGFR, EPHA2, FAAH, GRM1, HCRTR2, HSP90AB1, JAK3, LPAR4, MAOA, MGAM, MIF, MMP12, MMP8, NQO2, PDE1A, PDE4B, PDE5A, PIM3, PPP1CC, PRF1, RBP4, TRPM8, XDH

Column: Table1.xlsx-Sheet1-Unnamed_46
Genes (26): ADORA1, AGTR1, CA2, CRHR1, CYP1B1, DHODH, DRD4, EPHB2, ESR1, FLT3, GABRB3, HCRTR1, HCRTR2, HSD17B3, HSP90AB1, HTR2A, JAK1, MCHR1, MMP13, PDE4C, PPP2R5A, PTGFR, SIGMAR1, SRD5A1, TACR2, TYMS

Column: Table1.xlsx-Sheet1-Unnamed_47
Genes (25): ADAM17, ADORA2A, AGTR2, ALOX15, CA4, CYP11B1, EGLN1, EPHA5, GABRB3, HTR2C, IL2, IMPDH1, JAK2, KCNA5, PDPK1, PGR, PTAFR, PTPN1, RXRA, S1PR1, SHBG, SLC5A7, TBXA2R, TYR, VDR

Column: Table1.xlsx-Sheet1-Unnamed_48
Genes (22): ABCC1, ADORA2B, ALDH2, BMP1, CA4, CNR2, CYP19A1, EDNRB, EPHA4, EPHX2, ESR1, ESRRB, GABRA2, HDAC6, HSD17B2, IMPDH2, MGLL, MTNR1B, PABPC1, PTGER1, TOP1, TYMS

Column: Table1.xlsx-Sheet1-Unnamed_49
Genes (24): ACHE, ADORA3, AHR, CYP11B2, DRD2, DYRK1A, EIF2AK3, EP300, EPHA8, ERN1, GPR84, HDAC8, HSP90AA1, IKBKE, JAK2, KCNN3, MAP2K1, MAP3K8, MAPK8, MMP13, MTNR1A, PRKCZ, S1PR3, VDR

Column: Table1.xlsx-Sheet1-Unnamed_50
Genes (24): AKR1B10, ALOX15, AURKB, BACE1, BCHE, CLK4, CTSL, DRD4, EGFR, EPHA6, ESRRA, F7, HMGCR, HSD17B1, HSD17B2, HTR2B, IKBKE, KDM5C, PDE3A, PIK3CA, PTGS1, RET, SIRT1, TNF

Column: Table1.xlsx-Sheet1-Unnamed_51
Genes (24): ACHE, CASP3, CLK1, DRD3, EPHA7, EPHB4, FLT3, GCGR, HCRTR1, KDR, LTA4H, LTB4R, MAPKAPK2, MIF, MTNR1A, PDE2A, PDE3B, PDK1, PIK3CA, PLA2G7, PTK2, S1PR1, SLC5A2, TBK1

Column: Table1.xlsx-Sheet1-Unnamed_52
Genes (23): ADORA2A, BRS3, CASP6, CES1, CLK2, CSNK1G1, EGFR, EPHB3, ERN1, GSK3B, HSP90AA1, KDM4A, MIF, MTNR1B, PDE10A, PDE11A, PDGFRB, PLA2G5, POLB, SLC6A2, TBK1, TEK, TLR9

Column: Table1.xlsx-Sheet1-Unnamed_53
Genes (22): ADORA2B, CA2, CASP8, CCR4, CLK3, COMT, EPHA3, EPHX1, FAAH, HCRTR2, HDAC6, HRH3, KDM4D, MAOA, MAP3K8, MELK, PDE1A, PDE7A, PTPRS, RORC, S1PR3, TYR

Column: Table1.xlsx-Sheet1-Unnamed_54
Genes (22): AKT1, AURKA, CDC7, CTSS, DAPK1, DYRK1B, EPHB1, GABRA5, GBA2, GRM5, HCAR2, HDAC1, HSPA1A, HTR2C, HTR6, KDM4C, PDE10A, PLA2G2A, PON1, TAS2R31, UQCRB, XDH

Column: Table1.xlsx-Sheet1-Unnamed_55
Genes (20): ABCG2, ADORA2A, BRD4, CASP1, CHRNA7, CSF1R, CTSB, CTSD, CTSH, EPHB4, KDM1A, MAPK14, MPG, NOX4, NR3C2, NUAK1, PDE8B, PLA2G5, SLC28A2, TAS2R31

Column: Table1.xlsx-Sheet1-Unnamed_56
Genes (20): ADAMTS5, AKR1B1, AURKB, BRD2, BRD4, CA1, CTSL, EPHA1, FLT3, FNTA, HPGD, LCK, MAOB, MB, NOS2, PDE10A, PFKFB3, PLAU, S1PR3, TOP1

Column: Table1.xlsx-Sheet1-Unnamed_57
Genes (19): ADORA3, APP, BRAF, BRD3, CA4, CAPN1, CLK1, CTSV, DUSP3, DYRK1A, EGFR, EPHB6, MAPK14, MCL1, MELK, PDE10A, PDE1B, PGGT1B, S1PR1

Column: Table1.xlsx-Sheet1-Unnamed_58
Genes (17): ADORA3, AVPR2, CA12, CBR1, CTSB, CTSC, DYRK1B, EPHX2, HDAC1, LCK, PDE1C, PDE5A, PIM1, PLEC, ROCK2, SREBF2, TGM2

Column: Table1.xlsx-Sheet1-Unnamed_59
Genes (16): ADAM17, AMPD3, CACNA2D1, CLK4, CXCR1, HSD17B2, KCNA5, MAP3K5, MAPT, NTRK1, PIK3CD, PLEC, S1PR3, SERPINE1, SNCA, TNK2

Column: Table1.xlsx-Sheet1-Unnamed_60
Genes (15): ACE, AVPR1A, AVPR2, BDKRB2, CFTR, CSNK1A1, FAAH, KDM4E, MC1R, ODC1, PIM1, PSEN2, PYGL, S1PR1, STS

Column: Table1.xlsx-Sheet1-Unnamed_61
Genes (13): ACHE, CSNK1D, CTSK, ELANE, GCGR, HSD11B1, HSD17B2, PIK3CG, PIM2, PPARA, SLC15A1, SLC5A1, TOP2A

Column: Table1.xlsx-Sheet1-Unnamed_62
Genes (13): ALOX5, ALPG, COMT, CSNK1A1, F2, GABRA5, GCK, HDAC6, IGFBP3, MAPK14, PDE7A, PIM2, PRKCG

Column: Table1.xlsx-Sheet1-Unnamed_63
Genes (13): ADORA2A, AKR1B1, ALPL, BACE1, BRAF, FLT3, GRIN2A, MIF, MTOR, MYLK, PIM3, PTPRS, SLC5A1

Column: Table1.xlsx-Sheet1-Unnamed_64
Genes (13): ABL1, AKR1B1, CDK2, CNR1, DAPK1, EGLN1, GCGR, KDR, MC4R, MMP9, MPO, PLAA, SCD

Column: Table1.xlsx-Sheet1-Unnamed_65
Genes (13): ADRA1A, AKR1C3, BRAF, FLT1, HDAC1, MAOB, MPG, NEK1, PARP1, PIK3R1, PLA2G2A, PSMB5, SPHK2

Column: Table1.xlsx-Sheet1-Unnamed_66
Genes (12): CA5B, EP300, ESR2, ESRRA, GRIA2, HCRTR2, IKBKE, MAPT, PLEC, PRKCZ, PYGL, SPHK1

Column: Table1.xlsx-Sheet1-Unnamed_67
Genes (13): EGLN1, ELANE, ESRRB, HCRTR1, HSP90B1, HTR3A, KIT, NAMPT, NR3C1, RET, SCD, SYK, TAOK1

Column: Table1.xlsx-Sheet1-Unnamed_68
Genes (10): CDK1, GRM5, KLK1, MAPK14, MET, MMP13, NAAA, PIM1, TBK1, TRPV1

Column: Table1.xlsx-Sheet1-Unnamed_69
Genes (12): ABCB1, AKT1, CA2, CDK5, ELANE, HSP90AA1, KLK2, MMP3, PIK3CD, SNCA, SRC, TAOK3

Column: Table1.xlsx-Sheet1-Unnamed_70
Genes (10): CA3, CCNC, GPR84, HPGDS, IGFBP6, PIK3CB, PTPN1, RPS6KB1, SREBF2, TRPV1

Column: Table1.xlsx-Sheet1-Unnamed_71
Genes (12): AURKA, AURKB, BACE1, GRM5, HTR6, IGFBP4, MAPT, PFKFB3, PIK3CG, PLK1, TAAR1, TSPO

Column: Table1.xlsx-Sheet1-Unnamed_72
Genes (12): ADAMTS5, CSNK2A1, GPR139, IGFBP5, KDM4E, MAOB, MAPK1, MMP8, MTOR, PIK3CA, ROCK1, RORC

Column: Table1.xlsx-Sheet1-Unnamed_73
Genes (12): ADAMTS4, AKR1B1, FASN, GSK3B, HSP90AA1, HTR2B, IGFBP2, LIMK1, MMP16, NEK2, PIM3, TOP2A

Column: Table1.xlsx-Sheet1-Unnamed_74
Genes (12): CA13, CDC25B, CXCR3, DBF4, F3, IGFBP1, MMP12, MMP13, MMP15, MYLK, PDE7B, PTPN1

Column: Table1.xlsx-Sheet1-Unnamed_75
Genes (11): CHRM1, EPHX2, MAOA, MMP14, MMP26, MPO, NEK6, PIK3CA, PIK3CG, PRKCA, PRKCD

Column: Table1.xlsx-Sheet1-Unnamed_76
Genes (10): AGTR1, FASN, GSTA1, MAOB, PARP1, PIK3R1, PLA2G1B, PRF1, PRKCQ, SNCA

Column: Table1.xlsx-Sheet1-Unnamed_77
Genes (11): AKR1B1, APP, BRD4, CA5A, GCK, JAK3, NOS2, PLEC, PYGL, ROCK1, TYMS

Column: Table1.xlsx-Sheet1-Unnamed_78
Genes (11): AKR1B10, APEX1, AVPR1A, CASP9, DHFR, F3, HSP90AA1, PTGER3, PTP4A3, SYK, TBXA2R

Column: Table1.xlsx-Sheet1-Unnamed_79
Genes (9): AKR1C2, AURKA, EP300, HDAC2, MAP3K8, MMP13, TAOK1, TERT, UTS2R

Column: Table1.xlsx-Sheet1-Unnamed_80
Genes (10): AKR1C1, BACE1, CYP11B1, ERBB2, GCGR, IDO1, KDM5B, MERTK, MMP3, TAOK3

Column: Table1.xlsx-Sheet1-Unnamed_81
Genes (9): AKR1C3, AR, CA3, CCNE2, CHRM4, GRIA1, PIK3CA, SERPINE1, TNKS2

Column: Table1.xlsx-Sheet1-Unnamed_82
Genes (9): AKR1C4, CYP11B2, ERBB2, FAAH, PLK1, PTK6, SCN9A, TAAR1, TRPV1

Column: Table1.xlsx-Sheet1-Unnamed_83
Genes (9): ALPL, CHRM2, EGFR, MAOB, MAPK1, MAPK14, MMP3, PDE4B, PKN1

Column: Table1.xlsx-Sheet1-Unnamed_84
Genes (9): CSNK2A1, GCK, IMPDH2, MYLK, NAAA, NOX4, NR3C2, SREBF2, TRPA1

Column: Table1.xlsx-Sheet1-Unnamed_85
Genes (10): ADORA2A, ADRA2A, COMT, CXCR2, DUT, ERBB2, NEK2, PDGFRA, PIK3CA, PTGS2

Column: Table1.xlsx-Sheet1-Unnamed_86
Genes (8): ADORA2B, ADRA2C, AVPR2, CAMK2B, ELANE, EP300, KLK1, PARP1

Column: Table1.xlsx-Sheet1-Unnamed_87
Genes (9): ABCC9, ADRA2B, CXCR1, GSK3A, KLK2, MET, NEK6, PRKCE, WEE1

Column: Table1.xlsx-Sheet1-Unnamed_88
Genes (9): CSNK1A1, FGFR2, HSP90AA1, MARK1, PLA2G1B, PLAU, RPS6KA3, TNKS, TNNC1

Column: Table1.xlsx-Sheet1-Unnamed_89
Genes (10): AR, CA5A, CYP2C9, DUSP3, KCNA5, MME, PDE10A, PLA2G2A, SIRT3, THRA

Column: Table1.xlsx-Sheet1-Unnamed_90
Genes (10): APEX1, CMA1, CYP3A4, ERBB2, ME1, NR1H4, P2RX7, PIM2, S1PR3, WEE1

Column: Table1.xlsx-Sheet1-Unnamed_91
Genes (9): AKR1C2, CTSD, CTSK, CYP2C19, DRD2, FNTA, PFKFB3, PTGS2, S1PR1

Column: Table1.xlsx-Sheet1-Unnamed_92
Genes (9): AKR1C1, F2R, MDM2, PARP2, PLA2G1B, PTAFR, SLC1A3, TDP2, TGFBR1

Column: Table1.xlsx-Sheet1-Unnamed_93
Genes (10): ACVR1, AKR1C3, CMA1, GCGR, GRM5, HTR2A, IKBKB, MET, MGLL, TAOK1

Column: Table1.xlsx-Sheet1-Unnamed_94
Genes (10): AKR1C4, ALOX5, CA1, CYP1A2, HSD11B1, HTR2C, PTGS1, TAOK3, TNF, TYR

Column: Table1.xlsx-Sheet1-Unnamed_95
Genes (10): ABL1, CA13, CA9, CAPN1, CYP1B1, DRD1, KCNK3, PTGER4, PTGS1, SF3B3

Column: Table1.xlsx-Sheet1-Unnamed_96
Genes (8): CFD, EPHA2, GPR84, HRH3, HTR3A, KCNK9, NTSR1, PTGS2

Column: Table1.xlsx-Sheet1-Unnamed_97
Genes (9): AURKA, BRD4, CCNB3, EPHB2, EPHX2, HRH4, MAPKAPK2, NR1D1, PDK1

Column: Table1.xlsx-Sheet1-Unnamed_98
Genes (8): CCR4, CDK2, DUSP22, EPHA5, HDAC5, PDE10A, SCN4A, SMARCA2

Column: Table1.xlsx-Sheet1-Unnamed_99
Genes (9): ADORA2B, CFTR, DUSP3, EPHA4, FAAH, GSK3B, LCK, PIK3CB, RPS6KB1

Column: Table1.xlsx-Sheet1-Unnamed_100
Genes (8): AURKA, DHFR, EPHA8, HDAC7, MCL1, NR1H3, PDE4A, STK17B

Column: Table1.xlsx-Sheet1-Unnamed_101
Genes (6): CDC7, CNR2, CTSS, EPHA7, PDE4C, TGFBR2

Column: Table1.xlsx-Sheet1-Unnamed_102
Genes (8): ADORA2A, EPHB3, HMOX1, ICAM1, KIT, MAPK1, PIK3CB, PIK3CD

Column: Table1.xlsx-Sheet1-Unnamed_103
Genes (8): CASP3, CXCR2, EPHA3, FLT3, PIK3CB, PIK3CG, PRKCB, VCAM1

Column: Table1.xlsx-Sheet1-Unnamed_104
Genes (8): C5AR1, CDC25A, EPHB1, HDAC11, KCNA5, LCK, PARP1, SELE

Column: Table1.xlsx-Sheet1-Unnamed_105
Genes (9): CNR2, CXCR1, EPHA1, FKBP1A, HDAC4, MMP9, NR1H2, P2RX7, PRKCH

Column: Table1.xlsx-Sheet1-Unnamed_106
Genes (9): CDC25B, CREBBP, F3, GSK3B, KCNMA1, KDR, MME, MMP2, TNNC1

Column: Table1.xlsx-Sheet1-Unnamed_107
Genes (9): ARG1, CASP6, CHRM1, GRIN1, HDAC9, ICMT, KDM1A, MAPK8, MIF

Column: Table1.xlsx-Sheet1-Unnamed_108
Genes (9): AKR1C3, BACE1, BCL2, CASP7, IRAK4, LNPEP, MAPK8, MMP3, PDE10A

Column: Table1.xlsx-Sheet1-Unnamed_109
Genes (9): CASP1, F2R, GPR35, HDAC10, KCNN1, MMP7, PITRM1, TRPV3, TTK

Column: Table1.xlsx-Sheet1-Unnamed_110
Genes (8): AKR1C3, BRD4, KCNN2, LIPE, MAP3K8, MELK, PRKCZ, SHH

Column: Table1.xlsx-Sheet1-Unnamed_111
Genes (8): ALOX5, ELOVL6, HDAC6, KCNH2, MDM2, NR1I3, SLC10A2, WEE1

Column: Table1.xlsx-Sheet1-Unnamed_112
Genes (8): ADORA1, CCNE2, DPP4, ELANE, MAPK10, RAF1, TNF, TNKS2

Column: Table1.xlsx-Sheet1-Unnamed_113
Genes (7): APP, BRD2, GSTP1, HDAC8, NAE1, PDE10A, PDE2A

Column: Table1.xlsx-Sheet1-Unnamed_114
Genes (8): BRDT, CTSK, DRD2, MAPK8, NTRK1, PDE10A, PDE11A, SLC22A12

Column: Table1.xlsx-Sheet1-Unnamed_115
Genes (7): BRD3, JAK1, MMP9, PDE1A, PPARG, PTAFR, STK17B

Column: Table1.xlsx-Sheet1-Unnamed_116
Genes (8): CA6, CSF1R, GCK, JAK2, MAPK14, MGLL, MMP1, PDE4A

Column: Table1.xlsx-Sheet1-Unnamed_117
Genes (7): ABHD6, HIF1A, JAK1, NOS1, ROCK2, TUBB1, VCP

Column: Table1.xlsx-Sheet1-Unnamed_118
Genes (7): CD38, GSK3A, HTR7, MTOR, PDE5A, PDE8B, TSPO
